Gene lists read by software from the paper's tables and supplementary files (Rummagene). Names were converted to human gene symbols, whatever the organism studied; row order is not kept.

Genes (5): NMNAT1, SARM1, TH, NMNAT3, NMNAT2
Column: ddac077.nxml--Unnamed_0
Caption: (i) all PD subjects in this study were of Braak stage 6 α-syn pathology (**Table 1**)  Clinical data for quantitative western blot cohort–LRRK2-VPS35EIF4G1

Paper: PMC9433734
